Paper: PMC7610382 (part 1 of 2)
Source: Rummagene, which extracts columns of genes from supplementary tables. Genes are given as human symbols even where the study used another organism, and not in the table's order.

Column: EMS118433-supplement-Supplementary_Tables_1_13.xlsx-Supplementary_Table_1-Supplementary_Table_1_Summary_of_core_M-phase_and_S-phase_marker_genes_in_scRNA_datasets
Caption: observed pervasively in all studied cell lines (Fig. 1b-d, Extended Data Fig. 2d-g and **Supplementary Table 1**)
Genes (129): CENPU, NDC80, RAD51, KIF20A, H4C3, ATAD2, RRM2, CENPQ, CDCA2, CENPN, POLR3K, GAS2L3, CDCA8, SASS6, MCM10, TOP2A, KIF2C, CDKN3, XRCC2, PCNA, MCM7, FBXO5, PCLAF, GINS2, CKLF, RAD54L, H1-5, AURKB, CDC6, RFC4, CCNA2, SMC4, GTSE1, ARL6IP1, FEN1, E2F1, DEK, NXT1, TYMS, HELLS, CENPM, ECT2, KIF20B, CDK1, ESCO2, E2F2, AURKA, UHRF1, GMNN, MCM4, HJURP, TPX2, KIF14, CDCA4, NUF2, TACC3, CENPK, USP1, DNAJC9, MCM5, TROAP, HMGB2, CCNB2, PRC1, FANCA, KNL1, NEK2, ASPM, TCF19, UNG, SACK1D, ORC6, MAD2L1, DLGAP5, CDT1, H1-4, H1-3, ARHGAP11A, KIF23, PKMYT1, KNSTRN, MKI67, ZWINT, UBE2C, RAD51AP1, NCAPG, ANLN, PBK, CENPA, BRCA1, PLK1, MCM3, RRM1, FAM111B, H2AZ1, WDR76, CDCA3, CDCA5, MCM6, DEPDC1, CENPE, HMMR, TK1, RACGAP1, CLSPN, SGO2, NUSAP1, DNMT1, EXO1, CENPF, DUT, DCTPP1, CDC45, DSCC1, CKAP2, KPNA2, MYBL2, PIMREG, CHAF1A, NCAPH, CKS2, CDC20, DTL, PTTG1, CCNB1, BIRC5, CEP55, ATAD5, GINS1

Column: EMS118433-supplement-Supplementary_Tables_1_13.xlsx-Supplementary_Table_2-Supplementary_Table_2_Summary_of_genes_with_cell-cycle_independent_variation_in_scRNA_datasets
Caption: observed pervasively in all studied cell lines (Fig. 1b-d, Extended Data Fig. 2d-g and **Supplementary Table 1**)
Genes (1954): PLRG1, FHL2, SNRPD1, TMEM147, GGA3, PRCD, COX8A, ATIC, SLC25A19, UBE2I, RPL17, RPE, LDHB, PLXNB2, FSCN1, COX5B, BTF3, KRT10, BRWD1, PWP1, TRAPPC8, HARS1, MT-CO2, NOC3L, NDUFB8, BRPF3, DCC, H2AC17, VASP, NME2, GNL2, LMNA, SLC31A2, IMP4, COPS9, FBXO17, COL1A2, ZMAT3, PRKDC, PSMD8, SLC25A46, STX7, MIF, NDUFS2, CORO1B, DDX24, ATP5MC2, NR2C2AP, ID2, HSF1, CAPG, MT1E, ACTG1, PSMD6, CCDC124, PDSS2, CEP20, BCCIP, POLR2I, MCRIP2, RHOC, SRP14, CIP2A, FH, GPBP1, ATP5PB, S100A3, RABGEF1, CS, BBLN, FTL, FSTL3, USE1, DCTN2, PYCR1, DAD1, UBXN4, ID1, HNRNPM, JMJD8, ATP5PD, CHCHD3, IGFBP6, PSMC4, USP48, HIGD1A, H2AJ, SDHAF1, CCNH, ZNF326, GSPT1, GLIS2, PDIA4, ZMAT5, MAL2, MT2A, ZNF302, ETFA, COMMD6, RICTOR, GBP3, ZNF45, ATP6V1E1, STEAP1, RNGTT, ENY2, C12orf57, POLR2G, MRPL24, POP4, MCTS1, PSME1, VAPA, LRBA, TTC8, MAGED2, ARPC1A, MCMBP, INAFM1, VPS28, SLC25A51, RRP1, PAFAH1B3, GRN, RIPOR1, MRPS14, CHCHD7, MPC2, PXDN, CC2D2A, PLCB4, MTG1, SERPINB2, C19orf12, NDUFB3, ATP6V1G1, CYB5A, MPG, FUS, GOLGB1, GPX1, UFC1, ATP6AP2, CHD2, MSX1, PSMB9, HPF1, RPL27, ADH5, XRCC6, EEF1D, BCKDHB, RAB8A, CALU, PDCD11, ATP5ME, NME7, MAP2K4, KPNB1, NOC2L, GADD45A, MCM7, MCM10, OAS3, NSDHL, GABARAP, PCBP2, RAC1, FIS1, NFYA, NELFE, PITPNB, RRBP1, CD63, GSTP1, SCO2, PPP1R37, PACSIN2, MRPL21, DNTTIP1, ZNF224, UBE2E1, SFT2D1, TXNRD1, IP6K1, RPS2, RPS16, AIMP1, RPL35, ZRANB2, ZNF566, RHOF, FMR1, ZNF213, TMEM59, SAT2, COQ6, CFAP298, TMEM38B, RPL8, DERL2, CYBA, ATP6V1F, GRPEL1, BEX3, YEATS4, PHLDA2, APH1B, FAT1, PHLDB2, EPB41L1, CUL2, CLIP3, GTF2B, PLEK2, HLA-C, KRT18, AMOTL2, MRPL2, INIP, CLIC1, OXTR, HNRNPF, PHPT1, NDUFV2, PVR, SLC25A37, ZNF146, SLC38A12, PSME2, CENPU, EBAG9, POLR2H, LRRCC1, HAUS5, KDM3A, GINS2, TACO1, STRADA, ACLY, FAM107B, OPA3, TBC1D10B, NSA2, NOP16, CD44, ATP5MF, C6orf89, ANKRD13C, MSRB1, MT-CYB, OXCT1, HNRNPA2B1, IFITM3, SUPT16H, WDR33, UXT, DUSP4, UBE2L6, TMEM33, NDUFA1, PRDX2, PLAUR, RPL35A, PLEKHM2, BLM, ALG5, MRPL14, MRPS18B, IFIT1, UGCG, GSTK1, MRPL39, UQCRQ, SKP1, NME4, DDX46, PKM, TSPO, IMPDH2, YWHAZ, MRPL41, SUGT1, SLC2A1, HERPUD1, RPS10, ECH1, SCUBE3, RPL10A, ASAP1, TRIP13, ACTG2, DCLK2, AATF, TEAD1, DEDD2, VCL, STX5, LIFR, NLRP1, RNF141, ATOX1, DCAF11, ATXN7, CCN1, NDUFS3, MT-ND3, MYBL1, PRORP, NHP2, ST3GAL2, TOMM40, TGFB1, B2M, IDI1, TYMS, MT1A, PSMF1, ATP13A3, COL6A1, ZNF227, H2AC20, NAV2, ATP5PF, KCTD9, EED, C14orf119, MYL12B, ALKBH7, TIMP2, RPS9, RPS21, SALL3, TNFRSF19, YWHAE, SH3BP1, PEMT, DIABLO, CASP8, CLPTM1, KHDC1L, WWTR1, BLVRA, UNG, DCTN6, ZKSCAN5, PRRC2A, FXYD5, C1QBP, ATG12, RNF25, COX5A, HDLBP, CCN2, TMEM138, SLC25A5, TMEM208, RPS3, ATP11C, SEMA3F, UAP1, PLEKHG2, FGF19, POLR1F, RPL15, PRRC2C, PLAU, GPALPP1, CBR4, TMOD3, ARPC5L, GAPDH, DSTN, PHGDH, YAF2, TPT1, SNRNP40, NAA38, SSR2, EIF3I, DNPH1, MED8, AKAP12, DIP2B, TUBA1B, NDUFA9, SEL1L3, TXN, OSTC, AP1M2, ADAM9, CSTB, ANKRD28, PHLDA3, DNAJC2, DUSP5, TRMT10C, BNIP2, MKRN1, RNF114, CCDC51, NDUFB11, PLEC, CHMP5, TENT4A, PMPCB, PSMC6, NIF3L1, ID4, NMNAT3, ARL1, PFDN2, SMARCD2, NDUFAF4, GDF15, TATDN1, FCF1, GTF2F1, TKT, S100A14, HNRNPAB, RNH1, PRDX5, CCDC85B, FBN1, NDUFB10, TDRD12, FLNA, SDAD1, RPS23, PHF14, PRMT3, CYCS, SNRPB2, NEO1, PSENEN, RBM17, HHEX, SDCBP, ANXA5, UTP18, UBC, MT-ATP8, ACTR1A, PRKCI, KLK6, NDUFS1, VRK3, MYBL2, SGCE, TSSC4, GRK6, GPI, EEF1B2, SMG9, MT-ATP6, ECHDC1, CFAP251, MRPS30, CYB5B, LYPLAL1, TUFM, RPL13A, TCAIM, GLG1, ATP5MK, CXCL3, SON, PSMC2, CCND1, SLC25A6, EIF3H, CEP104, MCM3, RBIS, OSBPL1A, UAP1L1, CCNI, EGLN2, POLR1A, TMEM50A, RPL32, RPL34, RPL18A, PSMD14, TCEAL9, RPL28, ZCRB1, RACK1, HNRNPUL2, TIMM17A, MECOM, HAGH, LUC7L3, UQCR10, YLPM1, SMIM13, UTP25, NDUFB5, FAM177A1, IRF1, LAGE3, CHTF18, SEC62, SLC30A9, HSPA14, UNC45A, SERF2, H2AC6, MRPS34, CACTIN, LYST, ZNHIT6, WDR18, PRPF40A, CSTF3, CDK5RAP1, SP100, RPN2, CDKN2B, EEF1A1, PWP2, FMN2, MYO10, HMBS, CHAC1, EMP3, KMT2B, TMEM126B, RRAGA, PMF1, FDFT1, TRIP4, NPDC1, PSMD4, PTAR1, CETN2, MRPS22, RPF2, UQCRH, ERG28, SAT1, PAM, CNIH4, VPS25, ERP29, S100A2, CHCHD2, TFF2, MEX3A, CEP68, ATPSCKMT, ATP5PO, CKLF, HSD17B7, MOV10, PSMG2, ZC3H12C, MT-ND2, ADIPOR2, SUB1, HOXB2, DERL1, NPC1, MRPL52, PRPSAP1, TM7SF2, HELLS, LOX, BLVRB, PTMS, RPS24, MGST3, DPY30, DKK1, IFT80, SPCS3, COL6A3, SRSF11, EIF3J, GBE1, HMGN1, NIPBL, ZMIZ1, C8orf44-SGK3, SLF1, GATB, RAB1A, SUMO2, SH3BGRL3, ARL3, UBE2N, VIM, ATP10D, PAPSS1, FARSA, FUNDC1, HLA-B, MAP1LC3B, MYH9, ADI1, IFI6, EIF5, PPP1R13L, NUMBL, NOSIP, RPL29, RRP7A, RAB10, CENPV, KGD4, RPL37A, RGS10, DHFR, NMRK1, SUN3, WDR43, RSL1D1, RPLP1, EDEM1, EIF5A, DPCD, MEMO1, OAS1, AMOTL1, PEBP1, KTN1, KLC2, KLF6, FBXO3, AARSD1, TAGLN2, LGMN, ZNF622, EIF2S2, CASP8AP2, SLC35B3, FAM120AOS, DPM3, RPL4, HNRNPH3, ZNF385D, UBE2L3, CRB3, S100A4, UBE2D2, ALDH7A1, SPAG16, TRNT1, ATP5MJ, ROMO1, PSMB6, KDF1, ANXA4, RRM1, RPS8, HSP90B1, ERF, LOXL1, TOX4, NRBF2, KIF15, EREG, CYRIB, MAGEA10, PDCD6, AHNAK2, COX20, FAU, INO80C, OPTN, ATP6V0E1, IRF2, MT1G, LSM2, HNRNPC, PSMB5, HSBP1, HSP90AB1, B9D2, TXNDC12, SLC25A22, IFNGR1, WIZ, ESD, MSRB3, GINS4, AURKAIP1, FBXO25, EID1, COX7A2, SUPT5H, CIRSR, HLA-A, C5orf22, SEC13, MSN, S100A13, SCAF11, DCAF13, TRAPPC2, FAAP24, SYT1, ZNF398, BEX4, FUT5, NAXE, HAUS3, DSN1, ST14, SF3A2, MMP1, TANK, DNAJC8, ARHGEF1, CBX1, RPS17, SAMD9, GTF3C6, RPL3, PUDP, INTS9, ACTR10, ENTPD7, CLK2, ZFP36, CLGN, CSRP2, PRDX6, TMEM88, H2BC5, CDK4, PTGER2, TMEM134, PSMA2, MYC, DDIT3, BAZ1B, ITM2C, PRSS3, TCF19, TMSB4X, RPS3A, STAG1, TNFRSF12A, PIP5K1C, SF3B2, LRPAP1, COPS4, FUBP1, LSS, ERP44, ASMTL, NDUFC1, TRAPPC1, CLEC11A, DNAJB9, ACTL6A, ERH, UQCR11, SUCLG1, RPS12, RTRAF, TUBGCP4, PUSL1, IFIT3, GPX4, CAVIN3, MRPL50, UBL5, SLC10A3, ANP32E, CNTROB, COX6B1, NR4A1, CLDN7, NDUFB7, MAP1S, STAT1, DCBLD2, PPP4C, CIC, UQCRC2, H2BC17, RNASEH2A, COX7C, CCDC14, ZNF428, MMADHC, FLCN, RGS3, COX14, BIRC3, NIFK, SEC11A, NT5E, IQCJ-SCHIP1, CHMP1B, MVD, CCDC80, RPS5, WLS, TMBIM6, TAGLN, IGF2, THRAP3, DVL1, ARF4, OASL, LSR, CCT5, UQCRFS1, PSMA5, NDUFAF1, FUCA2, WDTC1, NGDN, CHD4, HSPD1, SSB, TBCA, MALSU1, MX1, DDX1, RAE1, EIF1AX, TXNIP, SAMD4B, FTCD, EZR, RAB40B, EIF3K, TNFRSF10D, DYNLL1, NUP37, RBL2, NAPRT, RPL10, TM4SF18, TRAPPC4, COL1A1, PDRG1, RNF181, COPB2, COX4I1, WDR37, COPB1, RWDD1, KPNA3, RNF212, LY6E, RPL22L1, VAMP5, ZNF90, ARPC3, CPNE3, TEDC2, GHITM, HSD17B10, JPT1, PTGES3, INO80E, MSMO1, ARHGAP29, RAN, MSH6, DYNC1H1, MCCC2, XAF1, TAX1BP3, SNU13, ELP6, GOLPH3, SLC25A4, BCAS2, PTMA, MYDGF, CACYBP, XPO4, SUPT4H1, PIN1, NOL11, GLMP, PPA1, METTL15, LMNB2, TSC22D1, INCENP, PPA2, MAGEA6, STN1, MICA, XYLT1, RPL23, DCAF15, SEC61G, RPL41, HINT1, IKBKE, NUCB2, TCAF1, DBI, ZNF581, ITGA1, AMN1, CHRAC1, FAM180A, SHKBP1, MLH3, GLA, EID2, CDK3, CHURC1-FNTB, HDAC7, GCAT, CCDC97, ATP5IF1, IKBIP, MCM6, PPT1, SLC35G2, EMC4, IFT25, DLL3, LHFPL2, NMU, ERVMER34-1, ELOVL1, SRPK1, POLR3F, NRN1, HNRNPUL1, CSNK2B, CTNNAL1, RPS14, RPL24, CDC45, SMURF2, HERC5, MRPL57, NHERF2, MRPL36, ACADVL, SKIL, RPS11, IFT43, ADORA2B, VAMP8, MPV17L2, UFD1, MRPL35, SLC3A2, FAM162A, RPLP0, MTNAP1, DLG1, NDUFAB1, VPS35, LRRC57, SP2, EGFR, SAV1, COX7B2, ACAT2, BAMBI, SRSF5, PNN, C4orf46, HSD17B11, CISD1, NUDC, CLASRP, TIPRL, RPS19, ZFP64, CPVL, OBI1, HADHB, NDFIP1, ANXA1, BUD23, MYLIP, MIX23, S100A16, SLF2, RAB2A, ANTXR1, EXT1, RHOA, USP9X, TMSB10, PARVB, UQCC3, BBX, CDA, RPS26, DDX18, SNRNP48, INO80B, PFDN4, MRPL42, MT-ND6, SEC11C, DECR1, SNRPF, FOS, CKAP4, LAP3, SF3B1, LSM10, MAGOHB, SNRNP70, ERCC6L, HMGN2, TSG101, CBX7, KITLG, DUSP14, BMP4, EBNA1BP2, SCPEP1, IMMP1L, NIT2, CCNY, TPM2, PBX1, HNRNPA3, KCTD21, EMC7, REEP5, SPINT2, DVL3, HMGA1, TRAF1, TMEM9B, RTCB, HMGCS1, MARCKS, CDH13, MICOS13, CLIC3, C21orf91, OST4, RSF1, DDT, INF2, RNF167, MT-ND4, PA2G4, GOLGA5, RNF220, PSMD1, PDIA6, RPL6, SYNE4, C1orf35, CAD, SIX1, PARP9, COPS8, NQO1, ZNF260, GON4L, CTDSPL2, AKR1A1, COMMD3, ITGB4, AAGAB, GALE, MYO1E, MAPK9, METTL21A, GRAMD1A, ATP5MG, AP2M1, SCAMP3, IL1R1, PHACTR4, HSPE1, ARHGEF5, COX6C, MRPL40, ARPC1B, BCAT2, SRD5A3, RPL11, KIAA0586, CMTM6, KCTD15, HSPB1, RPF1, HMGB1, UBE2V2, ABCC2, POLR1G, RPSA, PFN1, DCN, RPL30, EMG1, RPS6, ANP32A, UBA2, PSMD3, IQSEC1, C8orf33, ZNF576, COX7B, SEC61B, FASN, RAD18, FTH1, ACTN4, PSAP, MRPL58, TGM2, RRS1, MRPS6, RPP30, AKT2, NOP10, ENSA, ANXA3, ZNF787, PTGR1, MGAT4B, SCD, HTATSF1, PFDN5, NDUFAF5, NUDT19, HIGD2A, MRPL13, RELB, CDC42, URI1, PMEPA1, CCDC12, POLR2E, PDF, TOMM5, NIBAN2, ATP5F1E, TSFM, ATP5F1B, TMEM70, PMPCA, MAD2L1, ESRP1, ITGA3, NDUFS8, IFITM2, HOOK2, PCSK9, IL13RA1, BZW2, NDUFA5, AP2S1, MOB4, TM4SF1, RUSF1, MRPS12, ACOT9, GUK1, BSG, CDKN1A, S100A6, EEF1G, PLD3, ARF5, ENO1, TAF1D, PTTG1, ZNF318, PPP1R14A, MRPS15, SCAF4, ASCC1, PLPP2, GEMIN5, PPDPF, FCHO1, HBS1L, MRPL47, DARS1, MECP2, TIMM13, MED16, UNC50, TIMM50, RUVBL1, FAM174C, FKBP1A, RPS18, SETD1A, CALB2, EXOSC5, ABHD10, PELP1, ADRM1, MOSPD2, UTP11, ETFB, TRUB2, PBRM1, NAP1L1, NBAS, RNF24, TMED9, LGALS3BP, LTBP4, TMEM230, KRTAP2-3, PARK7, ARMC1, SNW1, XRN2, CCT6A, NR4A2, IQGAP3, PXMP2, SETD9, ST3GAL3, SC5D, RPL14, TECPR2, MICOS10, NDUFS7, SNX6, SET, PPIE, RNASEK, COQ10B, MAP4K5, DNAAF10, CCT8, COX6A1, COL3A1, APOC1, IDH3B, DPY19L3, MFAP1, ITM2B, CALM1, P4HB, DDX21, CRIM1, DNAJC15, BRK1, CD55, SCLT1, AARS1, BDP1, PHB1, PPP2R1A, TRAP1, CNN2, NUDT11, RPS27L, TMEM216, HBE1, SSBP1, SLC25A1, CALR, ACOT13, CCDC91, NEDD8, RPS15A, PDP1, GEMIN7, TAP1, DYNC2I2, ZFR, BMS1, DHX33, AKR1B1, GTF2A2, GIT1, STX8, ZNF585A, NME1, APLP2, YIF1A, HNRNPK, DPEP3, PRADC1, KRT8, RPL5, ELF3, RARA, USF2, HDAC2, HIPK1, RPL23A, RPS13, RBM8A, ALDH2, UBAP1, DEAF1, HNRNPD, MOK, RPL39, NDUFB6, PNO1, ZFYVE1, WDR74, SHLD2, RFC1, CEP57, RBP1, TMEM256, ATRAID, ATRX, R3HDM1, PRELID1, MRPS18C, ACOT7, SIVA1, RBP7, NUCLEOLIN, STMN2, SFR1, RPL22, NABP1, MGAT5, MAGEA4, RPS20, SETD2, ANKRD11, GPAM, RABGAP1L, MACF1, MTRFR, POLR2C, TBK1, FKBP3, POLR3GL, PPHLN1, LMAN1, RNF169, ADPGK, SERBP1, CRIP1, RPL18, STMN1, DUT, CRABP2, PDCD10, SRSF9, YIPF6, SLC38A1, CAPZA2, SF3B6, KCNK6, CDK13, AAMP, CPSF6, NDUFA11, ZNF404, DBN1, TCP1, NDUFC2, POLR2L, NCEH1, CCDC174, ISYNA1, CINP, PSMB1, TUBA1A, FAAP20, AIRIM, PAGE2B, PFDN6, ZNF445, CAT, MT-ND4L, RPLP2, RPS28, GLIPR2, RBM42, ANXA2, CAPNS1, SNRPD2, IFI35, EIF3M, TPM3, MAP3K20, TMEM170A, ROCK2, PXDC1, GTF2H5, IRF7, INSIG1, CRY1, MRPS23, EXOSC9, TNFAIP3, DCUN1D5, SLC25A3, MAPK7, TRIB1, MBD4, NOAZFP, MRFAP1, STOML2, ACO1, COPE, PIMREG, IP6K2, TIMP1, TMA7, ELOC, CAPN2, ZNF562, PRDX4, KRTCAP3, TIMM29, PSMB2, EIF6, PAGE2, RPL37, EPM2AIP1, FBXO38, MRPL22, EEF2, RIGI, C19orf53, ISG15, ALDOC, PHF10, CPAP, CDC42BPB, SMARCC2, ACSL3, UCHL3, HLA-E, UQCRC1, KDELR3, RPL31, RPS15, NPM3, TRAFD1, REXO2, ATP6V1C1, TUBB2A, H1-2, S100A11, PLP2, PPAT, SPTSSA, FABP5, PRPF31, C19orf33, EIF3L, LMO4, ID3, DYNLT2B, ZNF800, MGST2, MED19, CARD19, LAMTOR5, MRAS, PTRH2, PKIB, CAP1, PLA2G12A, CCT2, C14orf132, CCT3, EIF3F, YWHAQ, CLNS1A, TTC3, TOMM22, PIGT, ROBO1, SPCS1, IFI27, MT-CO1, ESYT1, RBM27, TAF15, SLIRP, RAB25, FSAF1, RAB7A, CEP89, CUL7, ATP5MC1, ERGIC3, AFMID, B4GALT2, LTBP1, GNPDA2, EXOSC3, CDCA4, APRT, RAD54L, MDM2, OGG1, PON2, LTAP1, CPNE1, PLK4, CASP3, MTFR1L, NUDT15, CDH4, DUSP6, DGUOK, COXFA4, COTL1, SLC4A2, SP110, ERRFI1, DHDDS, NANS, GGH, PPFIBP1, WRAP73, CNIH3, VPS53, EIF2B1, TUBB3, POSTN, ATP6V0B, LTV1, IMPA1, TIMM8B, C1QTNF12, NDUFV1, EHBP1L1, IK, GATC, RPL7A, IGFBP5, ZNF283, NFKB2, MT-CO3, PDGFRB, NDUFB2, RPL7, TXNDC17, TINF2, IFI44, ATP5MC3, NDUFS5, COMMD10, TXNL1, GATA3, DMAC2, GLRX3, PUF60, CHMP2A, IGFBP7, MRPL44, CNBP, TADA2B, FAM91A1, CDC40, RARS1, JADE2, CRCP, ANXA7, RPL19, CEBPG, SLC30A7, AIMP2, NDUFS6, TGFBI, ANKRD1, SEC23B, DCXR, RAB11A, ZHX3, PTOV1, NMRAL1, PRR16, PSMD11, RPS7, DEXI, DCAF1, PDCL3, ACOX1, PAICS, AP1B1, DUSP23, CPEB2, NDUFAF3, FIP1L1, SERTAD2, RANBP2, GPRC5A, TCEAL8, N4BP1, PMP22, WDR41, BASP1, CTSL, CDC123, SMC2, CDC5L, NSMCE1, ZNF22, TADA3, NDUFB9, RBCK1, UROD, AXL, MICU2, DGKH, NUDT9, EIF2S1, BEX2, ZSCAN26, GNAI3, EFHD2, C15orf61, SIPA1L3, NUP98, APBB1, PKP4, RPL9, MT-ND5, ACY1, DPM1, CARHSP1, SPG21, NPM1, PPIL4, ARPC5, TCF25, MRPS10, DNM2, NARS1, SNRNP200, CMPK1, HCFC1R1, EIF3E, EIF4A3, PPP6R2, MDH2, PEG10, VDAC1, GRAMD1B, LGALS3, PDIA3, PRR11, VCAN, NFKBIA, ZCCHC14, NDUFA8, MTPN, TSPAN4, MTLN, CLDN4, PDCD2L, HIBCH, KDM5A, ACTR6, PGRMC1, LGALS1, STING1, TM2D2, VANGL1, MLF2, MESD, SPA17, RPL26, PRPS1, CALD1, UBE2Z, SDHB, GDE1, CBX4, TSN, CLASP1, NFIX, BAZ2B, RUVBL2, EXTL2, ERI2, SQSTM1, PDE6D, FN1, SNX25, SLC39A7, HNRNPA1, HBG2, ZNF598, ORAI1, HK1, RPS27A, TMEM14B, ARHGDIA, RABGAP1, CTSV, DESI2, PSMA7, TUBE1, SNX2, SARM1, BCAP31, RAB31, SKIC8, H1-0, GSK3A, CAVIN1, CIAO2B, NUPR1, PDCD5, ACSS2, TWF1, NME6, RAI1, NUDCD2, YIF1B, TNFRSF1A, SLC38A2, PSMD7, UTP6, TGIF1, MGST1, RNPS1, CLDN3, GARRE1, C12orf56, PSMD12, RAB3GAP1, FN3KRP, TMX2, RABAC1, TRUB1, HIF1A, PAIP2, LETM2, KMT2A, SHARPIN, MYL9, BST2, SGMS1, SOX4, PDHB, PITRM1, DMWD, RPL12, TFCP2L1, LASP1, CDC6, KMT2E, GTF3A, AAMDC, MCM4, ETHE1, IFIT2, MFF, ITGB1, EIF4E2, MDK, GAR1, CHIC2, ACTB, SRI, FAM9C, UBA52, GNAS, PPIB, MRPL23, UQCRB, PATZ1, TOMM7, HS6ST1, C2orf68, ITPRIPL2, S100A10, FBXO22, TUBB2B, ITPRID2, IGF2BP1, F10, COA8, COQ5, KRTAP3-1, ERCC1, TCEAL1, CD59, PPP1R7, SNRPG, EXOSC7, RPL21, GABARAPL2, FHL1, GULP1, TFG, BIRC5, MORF4L1, NAT14, SNX32, ERCC2, MT1X, SPARC, SLC35A5, DMKN, PHF3, PI4K2A, SLC16A3, RBM18, AAK1, SFRP1, COQ8B, MELK, ADCY9, ENOPH1, FBLN5, PABPC1, RPS27, NUBP1, ITGA2, TTF1, G0S2, PIN4, STARD4, MT-ND1, CAV2, EPC2, PRSS21, NACA, PSMB8, APEX1, ALKBH1, NCAPH, LAPTM4A, TALDO1, MAPRE2, SLC71A2, PDHA1, ALDOA, MYL12A, TUSC1, ETV4, GMNN, DIAPH3, BRCA1, SRP9, MRPL20, CAMK2G, DDHD2, GTPBP4, SNRPB, NDUFB1, MRPL27, ASB1, COPS6, ZFP62, AHNAK, DNAJC13, RPL36, MEGF8, UHMK1, NECTIN2, PPP1R1B, POR, RPS25, LAS1L, NUTF2, CNFN, PRELID3B, ARPC4, AP3S1, NUDT21, CCDC6, DMPK, EHMT2, TAX1BP1, DR1, SASH1, PCID2, ATAD2, CAV1, RPL38, PRKAA1, ABHD17A, ARL6IP6, LAMB2, H2BC12, HIRIP3, FBL, COX16, TBCB, PPIL1, XRCC5, CD70, RPS4X, ADISSP, WDR89, TERF1, HNRNPU, RPL13, CYBRD1, MYL6, PTP4A2, HSPA5, HTATIP2, PSMC5, SMAD4, PPP1R9B, FKBP4, TPPP3, RPS29, BID, NDUFA2, HOXB6, MEX3B, GFUS, SOX9, PCOLCE, MIMS2, VDAC3, VPS29, CAMLG, ISG20, LSM14A, SQLE, MIB1, ELMOD2, BRI3, TP53I3, ELP5, EPCAM, MGLL, PPIA, RPL27A, COPS5, CAPZA1, WSB1, LRRC59, NSD2, CAPS, DYNLRB1, ANKRD42, PLIN3, SPCS2, FDPS, HAX1, TUBB6, IDH3G, ABCC3, EZH2, PSMB7, FGD1, EMC6, SNCG, CDC37

Column: EMS118433-supplement-Supplementary_Tables_1_13.xlsx-Supplementary_Table_3-Supplementary_Table_3_Summary_of_gene_modules_showing_transcriptional_clonal_variation_in_different_cell-lines
Caption: observed pervasively in all studied cell lines (Fig. 1b-d, Extended Data Fig. 2d-g and **Supplementary Table 1**)
Genes (140): ATF4, GADD45A, HOOK1, ANXA3, HOXB2, ID2, ATF3, FBN2, FOXP1, TMC5, IFI35, HOXB5, DHCR7, HMGCS1, AKR1C3, HSD17B7, LGALS1, B2M, IDI1, CDH3, RBP7, DHCR24, PDRG1, IFI6, ZEB1, FDFT1, HHEX, INSIG1, AKR1C2, CRB3, MARVELD3, HOXB6, IFI44, ACAT2, BCAS1, ZBED2, ACSS2, PCSK9, KHDC1L, CALU, BST2, IRF7, CLPTM1, AKR1C1, IFITM3, MYO10, IRX3, MYH14, MUC5AC, FBN1, ID4, KRT8, HOXB7, TMEM88, TAP1, RAB17, TXNIP, ARHGAP29, MVD, MVK, LSS, MX1, FASN, EIF2AK2, SAMD11, COL1A2, S100A14, HLA-C, PPP1R15A, COL5A2, ID3, LOX, LSR, EPCAM, HOXB9, SAMD9, SACK1H, AGR2, IRF6, CDH2, KRTCAP3, HMGCR, COL4A1, SPINT1, LTBP2, SCD, TGFB1, CD44, MUC5B, OAS3, DKK1, IFIT1, IGFBP3, EBP, CRIM1, GNG4, BSPRY, KHDRBS3, PPP2R2C, HSBP1, HOXB4, SPINT2, SCNN1A, OAS1, SPARC, LY6E, ERG28, MSMO1, COL5A1, ACLY, HOXB8, ESRP1, AP1M2, IFI27, FST, ID1, ST14, KDF1, PCDH7, FDPS, ISG15, AKR1B10, RAB25, LAD1, F11R, PARP9, KRT15, HOXB3, DDIT3, CLDN7, TMEM97, KRT18, ELMO3, STAT1, RTN4, FN1, NECTIN2, PVR, TMSB4X, ALDH3A1

Column: EMS118433-supplement-Supplementary_Tables_1_13.xlsx-Supplementary_Table_7-Unnamed_3
Caption: observed pervasively in all studied cell lines (Fig. 1b-d, Extended Data Fig. 2d-g and **Supplementary Table 1**)
Genes (135): PLEKHB1, SACK1H, SPINT1, CLDN7, YAP1, ARHGDIB, ELF3, DENND4A, SYNE1, ARHGAP24, IRF2BPL, PRSS8, LAMB3, PPP2R3A, MMP15, CDK14, JAG2, DHRS3, CCNP, COBL, ARHGEF16, CDK6, ENTPD2, ZEB1, ESPN, PLEKHG3, KRTCAP3, GPRC5A, SEMA3C, RGS4, ELMO3, ADGRF1, UNC13D, TAB2, PTPN14, CDS1, RUNX1, NRP1, SPINT2, IGFBP6, SPRY4, H1-4, CCDC24, STT3B, ANXA3, F11R, USP6NL, CEP135, DST, NR2F2, HS3ST1, ARHGAP29, ZFP36L1, TGFB1I1, KRT80, MROH6, KRT8, ADGRG1, FGF19, FGFBP1, TSPAN1, ACOT11, TGFA, BICDL1, MSX1, ASAP1, JUP, BACH1, PLXNB1, ZNF217, MISP, STIM2, ZBED2, NEBL, EPN3, OVOL1, DHDH, VDR, BIK, AXIN2, CDH3, PTAFR, MXRA7, F3, DUSP6, HOOK3, MAP7, SYTL3, EXPH5, ST14, MST1R, ARTN, CBLC, EPPK1, WNT7B, VIM, COL12A1, DENND5B, PDGFB, KITLG, TANK, RAB17, TJP2, VAT1L, TMCO4, PDLIM5, BLTP3B, SCNN1A, EPAS1, C6orf132, GNAI1, KDF1, LAD1, TINAGL1, LIFR, CAMK2D, NR5A2, LLGL2, CDCP1, TEAD1, LAMC2, C6orf62, MSRB3, COL1A1, ARHGEF28, LRCH3, CRACD, IGFBP7, CHAMP1, B3GNT3, DIS3, ITGB4, PRKD3, BICDL2, ARHGAP8
